Gene lists read by software from the paper's tables and supplementary files (Rummagene). Names were converted to human gene symbols, whatever the organism studied; row order is not kept.

Genes (1236): MPHOSPH9, SYNGR1, EPB41L2, MYADM, SHLD1, RMND5A, PTPN11, TRAPPC9, ZNF787, SRPK1, ELOVL6, MIER1, FADS2, CHST7, NFIB, SPIRE2, YY1AP1, TENM2, MCTP1, ESYT2, YAP1, GLO1, CALR, CLASP2, ALG11, TMED2, RTN4RL1, ARID1B, HAUS2, GNE, CDK12, PMF1, RGS12, RNF2, ZHX3, CUX1, MAZ, TPM4, ECPAS, CTTN, BAZ2A, CFDP1, MCM8, GOLGA4, ERBIN, VPS13C, KLHL29, EIF5A, CDK14, MCOLN3, ZNF184, RAD18, ME3, RBM44, SRD5A3, SLC35E2B, ARL6IP1, MFHAS1, POR, SNTB2, UBE2D3, EIF4E, EIF4A1, NFATC3, WWTR1, BRD8, KPNA4, EEF1E1, GANAB, ZSWIM1, JARID2, MAGT1, DMAC2, CNOT1, ACLY, PIAS4, CABIN1, NOP2, EEFSEC, SMARCAL1, TSPAN3, RAB3GAP1, SGO1, UGCG, LAMP1, ADAM22, KLF7, ADGRA3, SERBP1, PDSS1, ODR4, DCHS2, TULP4, WASF1, BDP1, NUS1, SCYL2, ZNF367, RBM4, BSG, PUS1, CHCHD3, FILIP1, PCSK2, CSTF3, CCNY, CD320, GNL3L, MTDH, HYCC1, RSF1, ZSCAN21, SLC1A4, EEF1D, SCARB1, EMP2, GNAI3, ANLN, RAB2A, AGO2, OLFM2, EEF1AKMT2, NDUFB8, SNX19, EXT1, SPRED2, PLIN3, TUBGCP6, TMEM135, STX2, KCNIP4, DCC, VASP, POFUT3, TSHZ2, ZC3H14, CEP162, KLHL13, GNAS, LDLRAD3, IGF1R, CMTM6, FAM3A, UHMK1, UBE2G2, LPP, GALNT7, ATP13A3, EXOC6B, DAPK1, LRRTM4, PRKD2, LBH, NFIA, SNED1, ATG5, DHX32, BCL7B, LNPK, CRIP2, SPATS2, SCFD2, CAMSAP2, ZNF763, NCAM2, TXNL1, SLC25A12, ARFIP1, POM121, GLI2, DCAF4, RTN3, MAP3K20, FANCA, SLC25A21, QTMAN, MGMT, PCLAF, DLG2, CCAR1, RALBP1, BPNT2, KDELR1, PWWP2A, AGPS, NELL2, ZC3H12C, TPST2, RNFT2, FNBP1, ACTB, DHX8, ERBB4, RCC1, PHLPP1, COX10, PTBP1, MYH9, PGK1, PTPRK, GPC2, MAPRE1, G6PD, CALM3, CDC42BPA, TFPI, TMED5, SCARB2, CLEC18C, KCTD1, TBL1XR1, WDR20, TMEM131L, PARG, BAZ1A, DAB1, GYS1, IMPDH1, CARMIL1, KDSR, GSE1, HACD3, PCDHGA10, SPTAN1, FGF14, RALYL, SND1, SAE1, SLC35H1, AFG2A, PAK2, RMI2, PTGER3, OXR1, FNDC3A, MACROD1, FMNL2, PGRMC1, ENOX2, TRAIP, PRDM2, BAZ2B, ATP6V0B, CCDC57, HK2, ROBO1, GPI, TRHDE, SCD, LDB2, KCNN1, HS2ST1, RPS6KA2, NCDN, RAB33B, METAP1, ATP1A1, UTP14C, CMIP, MFSD8, CDK9, TBX19, FLRT2, PALM2AKAP2, LMF1, XYLT1, RAVER2, CENPP, HS6ST1, N4BP1, HMGA2, ARHGAP10, ZFX, COL25A1, GIGYF1, ABCA13, MARCHF4, LDHA, GPSM1, CELF1, ARHGEF7, CLMP, FOXK2, TXNDC5, RAF1, PAN3, MMP17, YWHAQ, STRBP, TRDN, RAB13, TMEM87B, CAPZA1, RNF220, AFAP1, MFSD1, ZNF395, TADA2A, KIAA0586, SIGMAR1, MDM4, OLFM3, PABPC1, CKAP5, TECPR2, KATNAL1, PDE4D, LMAN1, PHF2, SSH1, LUC7L3, UBE2D2, PALM, AP1G1, OSBPL10, SLC20A2, GFM1, CYRIA, CREB3L2, IMMP2L, DOCK1, SMAD2, DDX6, SLC35G2, HSP90B1, RO60, EIF4A2, TMX1, ARHGAP6, INTS2, PSMD14, ADGRA2, VIM, WDR33, RBFOX1, NRDC, PRRC2C, CSNK1G1, BTBD2, PLAGL2, ITSN2, ARIH1, SMG1, FBN2, CALD1, MTF2, MORN1, TRMT9B, HNRNPL, TUSC3, YWHAZ, SLC38A1, ZWILCH, TPM3, TCF12, TRPC4, TOX3, MMD, NAA25, NUF2, PPM1B, ELOVL5, SZT2, KCNQ5, CLCN5, FAM171A1, CBX3, CORO1C, CC2D2A, IL1RAP, MSN, CDC50A, NALF1, CREBBP, TMLHE, PLEKHB2, EPHA3, AKAP7, SYNPO, SNX12, RFX7, PKM, XKR5, PRKAR1A, PSMB2, LCLAT1, PPP2R5C, LYN, FTH1, TIMM17A, C1orf105, PDS5A, BRCC3, ATP2A2, MLF2, KHDC4, MAP4K5, SOX11, SNAP23, TEAD1, FBXO3, SPPL2B, MRTFA, CDKAL1, CADM4, RABGAP1L, ZC3H11A, AATF, RNF182, IL17RD, ETF1, KCNA2, TM2D1, CLCN3, PTP4A1, ADK, BRF1, MYL12B, TMEM65, SUMF1, MRPL42, NREP, NIN, MTFR1, PRIMPOL, PNMA2, ITGA5, VKORC1L1, NOS1, NAA35, BUD31, COL4A2, XPR1, PDCD2L, SDK2, LRFN5, RCN1, PLA2G7, RARA, ACVR1, DCAF16, FNBP1L, PPP6R3, BICD1, ATG9A, CLN3, PBLD, ARID1A, MAP4K4, LDLRAP1, LRP4, RHOA, ASIC2, PCDHGB6, SRGAP2B, NSUN6, SLC12A8, AHCYL1, ZFYVE28, OSBPL8, PHF21A, LRRC20, MAN1C1, RREB1, PCDH7, GOLM1, CANX, FLYWCH1, TOR1AIP2, CYB5R3, ASPM, AAR2, MICU3, MAP3K2, MICU1, RPRD1A, KTN1, SPATA6, ROBO2, CAMKK2, TMTC3, SERF1A, LHFPL6, RPN2, LMBR1, NCOA1, CMSS1, STRN4, SERINC1, RAPH1, EEF2, SSH2, ATP6V1H, KDM4B, HGSNAT, GRIK2, IER2, SLC26A3, GATD1, LRRC4B, CCNB1IP1, APP, ZNF689, CDYL, SLC3A2, UNC5D, MRE11, LSM12, EPC1, PRCC, RABGGTB, BRIP1, STX18, KPNA3, ZNF407, STAG1, PIK3R3, SPTBN1, MARK3, LDAH, SMARCC1, SLC31A1, ATG16L1, TMEM63A, KIF6, TRERF1, DPYSL2, PIK3R1, NAP1L1, RANBP9, CCDC18, ANKHD1-EIF4EBP3, HSP90AA1, CDR2L, PAICS, CDCA7L, NUP155, UHRF1, MCF2, DYNC2H1, EIF3E, WSB1, WWC1, MAP2K5, SUN2, CTCF, CUL2, SPG7, SLC7A11, WDR26, VCL, ZIC2, IFT140, SLC35F2, CMPK1, CTNND1, PIGX, UBXN4, NEMF, SLC7A5, NECTIN1, PI4K2B, TYW1, POLA1, DNAJC7, DLGAP1, SUMO1, SF3B1, RNLS, SORD, PTPRG, HAUS8, DPYD, WDR75, MAST2, IQGAP1, H2AZ2, UBAP2, ERGIC1, MYEOV, SSR1, CDC45, XPO5, POGK, CYP4F22, SH3RF2, BCAR1, MAP3K12, EIF2S3, CALN1, SHISA6, MNT, BCL9, LIFR, PATJ, NCAM1, ASAP1, SLC35E1, RALGAPB, SMAD9, FOXN3, QSOX2, TMEM109, MTPN, RSKR, MIB1, PIP4K2B, CCT4, LIN28B, URB2, ADORA2A, HERC2, SALL2, GPC6, B3GALNT2, TAOK1, PIGG, PBK, DOCK4, PRKDC, LRRC8B, NARS1, FRYL, CDK11B, CHD1, TSPAN18, GPBP1, IARS1, SMAD5, FANCI, ARSB, SUCO, U2AF2, CBLB, TRAPPC10, USP34, UBR2, EIPR1, GET4, SNAP29, XPNPEP3, DLG1, TMBIM6, ACACA, ILRUN, SEPTIN11, LONP1, NRG1, EPN2, ACTN4, VHL, DPP9, FAM168A, CLMB, TENM1, RPS3, FSCN1, GNAQ, BASP1, ATRN, TAF1D, QRFPR, RFX3, ATRX, ZFYVE21, MBOAT2, COTL1, MAX, PDE1A, LBR, BCL11B, ESCO2, KPNA5, SMC1A, NAV3, BNIP3, FBXL13, RBMS2, ST7L, DOCK7, BCOR, TET1, KIAA1191, TRIP13, GPHRB, FSD1L, ATAD2, PMF1-BGLAP, PKNOX1, SKA1, GNG12, AHCYL2, SLC25A16, CFAP97, SEC22C, FAM20B, CHD2, RSL24D1, ATP6V1A, ARHGAP19, SEH1L, UNKL, CTIF, RRAS2, PPM1E, DIP2A, ABL1, SMC3, ABLIM1, SUSD1, ARHGAP35, AGPAT3, NOTCH2, TLCD3A, AKAP8L, RBL1, DNAJC14, UBE2V2, RBM12, CLASP1, TANC2, CTBP2, SLC30A5, TMEM187, EDEM3, CNTLN, NFIC, SENP5, KPNB1, CSRNP3, PLEC, PTPRA, RARS1, BEND5, BRWD3, PCBP2, B3GNT2, UIMC1, REEP5, MTPAP, ARL15, KYAT3, PCSK5, HUWE1, MAP1B, SREBF2, REST, JAK2, TMEM123, ZDHHC20, SF3B3, AGBL4, CYRIB, JAK1, TCF4, DIXDC1, TMEM33, LCA5, HOOK1, P4HB, CFL1, HDLBP, PHKA2, LRRC28, SNX5, UTRN, LINGO1, CEP350, DDA1, XRCC5, LANCL1, ANKRD30BL, UBE2L3, RPS20, IP6K1, EIF5B, KCNH5, SASH1, ZNF644, XPO7, PRKD1, ZNF638, ROR2, TMEM167A, SSR3, PTPN9, USP13, MRTO4, RFWD3, ZNF148, DLG5, RPL30, INO80D, TMOD3, XPOT, UBE2K, MSRA, METTL15, MACROH2A1, ZMYM2, JMJD1C, STK4, UBE2E2, RAB7A, RNF145, TTC28, ZNF41, KIF1B, NUSAP1, EVI5, CCND1, POC1A, CCDC93, STAG2, MPZL1, UBFD1, DAZAP1, HSP90AB1, IGF2BP1, AFMID, NFX1, ADAM10, SIL1, SRGAP2, KDM2A, ARK2N, MAP4, SCARA3, GATAD2B, ADGRG2, BAHD1, RYK, IPO11, VPS36, ZDHHC14, TMEM233, OAZ1, ZNHIT6, TRAK1, NUP85, PPP2R1B, ZNF652, CBFB, FAABTP, CAMK1D, TTC17, ATF2, OLA1, TBC1D5, EBF3, SYT1, RUNDC3B, PM20D2, WDFY2, NMT2, PPIL4, MAPKAP1, DDX19A, CDH11, SET, PCNX2, ITGB5, HNRNPU, NVL, TRAP1, HNRNPH1, FMNL3, CYTH1, PPIB, BCL2, NSD2, CTSD, ALK, OSBPL9, TBC1D19, RBM39, DCUN1D5, AUTS2, SEPTIN7, AFDN, CEP55, ITCH, MON2, FAR1, SERPINA3, NXN, FANCC, ACTR3B, YWHAE, FAM53B, FARP1, UBLCP1, ACTG1, ARHGEF12, CPSF6, DENND1A, RNF138, MAPK1IP1L, TYMS, ARID4B, SACM1L, SMC4, CENPB, NASP, ST3GAL2, PSPC1, RAD51B, TAF3, TMEM161B, SEPTIN6, HOOK3, SLC71A2, UBAP2L, SRP14, EEA1, COPRS, INF2, TNRC18, KIFC3, RPLP2, SGPP1, KYAT1, MTMR12, SNX2, SYMPK, TBCD, ZNF169, KIF1C, ZFP91, DICER1, SEPTIN10, FKBP1A, ZC3HAV1L, CKAP4, HDAC9, PRNP, SPDYA, STIM1, ZNF850, VGLL3, SPRY4, NRXN3, EXOC4, SOAT1, SLC18B1, SYTL5, THUMPD1, BCAT1, MTERF1, MEIS1, PRKX, CREB1, MAN1A2, CAV2, SPRED1, TAGLN2, HNRNPUL1, CHRAC1, AGTPBP1, WDR76, LRRC4C, NCK2, SH3YL1, SPARC, GON4L, PTBP3, FKBP3, PEBP4, ZEB2, SPCS3, PVR, EFNA5, PHC3, PSD3, LIMS1, HS3ST4, YBX1, TMF1, UGGT1, CCDC125, MTMR9, CNTNAP2, CNOT7, CGRRF1, RGL1, PPFIA4, ZSWIM4, PDCD10, CACNA1H, KIAA1958, ETV6, TRAK2, CCDC171, E2F6, MRPS16, DYRK1A, RPL4, HMGA1, PBRM1, ZNF431, MARCHF1, ZNF462, ARHGAP11B, HMCN1, EPB41, FEM1C, ERI3, EIF2AK4, BIRC5, SYNJ1, GLUL, YEATS2, ANK2, RPS8, MYDGF, PFDN1, PDLIM5, ARRB1, LSAMP, LY6E, NFE2L2, HLTF, ITPR1, RRM2, PIAS1, RERE, NDST4, FCHSD2, HIVEP1, NUCKS1, PDPR, TAB1, NUCLEOLIN, RACGAP1, HERC1, ZNF704, DDX21, DYNC1LI2, CWF19L1, NME7, MDM2, TMEM165, E2F3, NUP153, CNOT4, PKD2, NLGN4X, LMTK2, FAM177A1, CAPRIN1, TRAF6, PRPSAP2, H2BC18, NIPA1, ATP2C1, ZC3H3, CLINT1, YTHDF3, ZC3H7B, CCAR2, SDCBP, DONSON, DPYSL5, KIAA1217, MSI2, NUP107, EFNB1, DNAJC5, MID1, C5orf15, NUP214, RBM6, DIAPH2, RIMOC1, CAV1, ARB2A, GLG1, ANTXR1, UBE2V1, TP53I11, SMS, SH2B3, NCK1, TLE2, RBBP8, BPNT1, RELL1, ZNF586, LRRC40, GORASP2, ZNF678, EIF4G3, MYO19, KHSRP, ZNF384, PDSS2, PPP1R12A, AMBRA1, LPCAT1, MIDN, PPP1CB, PDXDC1, CDC25C, USP9X, RANGAP1, GDF6, ANKRD36B, SETD3, TSPAN4, HSD17B12, FKTN, EIF4G2, HMBOX1, ATIC, CPEB2, SLC23A2, SNRPD3, TRAF3, HMGB1, DNAH14, EXOC6, ZNF776, RAB6A, SCMH1, MEF2A, PPARD, HNRNPR, EP300, PPP2R2A, XRCC1, MGRN1, CLTC, UBR1, GNL3, IGF2BP2, SPAST, RPS6KB1, IQCJ-SCHIP1, LYRM7, SGMS1, ZFHX3, WDR47, PLS3, TTK, EPDR1, CSMD3, TRIOBP, PABPC4, EPB41L5, PTK2, CSTPP1, TTC3, AP3D1, LIN9, UBE2W, ANKRD52, ERF, AHRR, SOX5, METTL8, B3GLCT, CSGALNACT2, NR6A1, GLS, ABHD6, STRN3, SHCBP1, DDB2, SNX6, PTMS, WWOX, ENAH, MAN2A1, PRKCB, VCP, EHMT1, HDGF, AP3S2, ARHGAP39, NPDC1, CERT1, MEMO1, AHCTF1, TMCC1, ANGEL2, KIAA0930, CAPN15, PPP4R3A, IPO7, CENPI, MMS22L, IGF1, LARP1, RAI1, NAV1, DNAJC1, KHDRBS1, UGT3A2, P3H2, FGFRL1, TAFA5, QSER1, FGF13, RDX, ANAPC7, NSRP1, SRPK2, UBE2N, TRIM28, FTO, STIL, NDC1, CBR4, PITPNC1, NOS1AP, PTBP2, MARF1, CCDC88A, SYNE2, ZNF710, ALCAM, PSMA7, SERF1B, CSDE1, NF1, FAF1, KPNA6, ERH, DHX15, KCNIP1, B2M, EHD3, PLCB1, TACC1, CDH8, NCKAP5
Column: 41467_2019_11910_MOESM4_ESM.xlsx-PEAKS_sh4-Gene_symbol
Caption: is a mRNA stability and translational regulator with some well-described targets, such as IGF237, NRAS3**1**  Supplementary Data 1

Genes (192): SIGMAR1, OSBPL9, CD81, PGRMC2, SERINC1, CMTM4, KDELR1, HGS, HSP90AA1, BMPR2, RPL12, F2R, SNX5, FN1, CSKMT, RBFOX2, TRIM44, AMBRA1, CORO1C, ANKRD30BL, LDB2, FGFRL1, MDFIC, UBE2G2, PKN2, CREB3L2, JAK1, SEPTIN6, CANX, SNX18, SLC7A5, B2M, CBX3, ACTN4, PRRC2B, MAFG, RCOR1, BASP1, DICER1, ASAP1, MLF2, ACAP3, GRB2, UBFD1, BSG, CBFB, LRFN2, RAB7A, QSER1, S100A11, ARV1, TPM4, ACTG1, TTYH3, MAD1L1, TUBB, TNC, H2AZ2, FTL, WDR4, DDX21, LIPA, PPP2R1B, ITM2B, PTPN11, ERF, REEP5, COMMD3-BMI1, PEG10, C5orf15, NFIC, TBX19, CNTNAP2, ZSWIM6, YWHAZ, MMGT1, GDF6, CSDE1, UNKL, UBE2N, KPNB1, ATP1A1, MXRA7, GANAB, SKP2, SMC4, LARP1, MAZ, DPYSL2, TEAD1, HOOK1, PTGES3, EDEM3, PRKACB, TPD52L2, SSBP4, LHFPL6, HMGB1, G6PD, XPO1, ANKRD52, RAVER1, CBX5, IQGAP1, STMN1, ACTB, NHLRC2, VPS13C, FADS1, TMEM123, HACD3, TMED5, CALU, YES1, PPP2CA, MYH9, TMBIM6, AGAP3, NSD3, FAT1, FLRT2, NUP62, EIF4G2, POLA1, CTBP1, ARB2A, GABARAPL1, DLGAP1, TAF1D, NR2F2, PLEC, ZNF106, CRTAP, P4HB, UBA2, CAV1, RPS12, UBE2E1, MLEC, CS, TCP1, NEURL4, EIF5AL1, DOT1L, TXNRD1, SRPRA, DNAJA1, CTSB, YWHAE, TRIR, OSBPL5, SPARC, SURF4, STRN4, PCBP2, P3H2, HMGA2, SEPTIN11, PPP2R1A, PKD1, ZC3H13, HMGA1, GATAD2A, WNK1, ZC3H3, TMEM33, ARL6IP1, BDP1, HDGF, SKI, SRSF1, RFC3, ANTXR1, TMED10, KCNA2, API5, PGK1, ST3GAL4, TBL1XR1, SEC23A, FTH1, ABCA13, LMAN1, CCND1, DPF2, SMARCC1, EEF2, GNA11, FSTL1, HNRNPUL1, CAPZA1, GATAD2B
Column: 41467_2019_11910_MOESM4_ESM.xlsx-CITS_scr-gene_symbol
Caption: is a mRNA stability and translational regulator with some well-described targets, such as IGF237, NRAS3**1**  Supplementary Data 1

Genes (47): ARRB1, CBFB, ACTG1, NEFM, BCL11B, SNTB2, FGFRL1, QSER1, PRNP, NUCLEOLIN, RPS8, EEF2, TBX19, RPS12, CNOT12, BASP1, BSG, DPYSL5, SIGMAR1, CACNA1H, UGT3A2, CCND1, YWHAZ, STAG1, ASAP1, MAP1B, DCC, PABPC1, LINGO1, SPCS3, CC2D2A, DAPK1, MCM8, CANX, ANP32E, ZDHHC20, NUSAP1, TMEM167A, B4GALT2, TP53I11, YWHAQ, VIM, SPARC, B2M, HK2, ANKRD30BL, ARL6IP1
Column: 41467_2019_11910_MOESM4_ESM.xlsx-CITS_sh4-gene_symbol
Caption: is a mRNA stability and translational regulator with some well-described targets, such as IGF237, NRAS3**1**  Supplementary Data 1

Paper: PMC6726650 (part 2 of 2)
